Paper: PMC4915734
Source: Rummagene, which extracts columns of genes from supplementary tables. Genes are given as human symbols even where the study used another organism, and not in the table's order.

Column: v1.xml-Table_1-Gene
Genes (15): ATM BARD1 BRIP1 CDH1 CDK4 CHEK2 MRE11 NBN PALB2 PTEN RAD50 RAD51C RAD51D STK11 TP53

Column: v1.xml-Table_2-Unnamed_0
Genes (14): ATM BARD1 BRIP1 CDH1 CHEK2 MRE11 NBN PALB2 PTEN RAD50 RAD51C RAD51D STK11 TP53
